Paper: PMC10858391
Source: Rummagene, which extracts columns of genes from supplementary tables. Genes are given as human symbols even where the study used another organism, and not in the table's order.

Column: fiae006.nxml-Table_1-Gene_symbol
Genes (9): CD14, DSG1, EGFR, HPRT1, IL10, IL6, TBP, TLR4, YWHAZ
